Paper: PMC7982650 (part 42 of 45)
Source: Rummagene, which extracts columns of genes from supplementary tables. Genes are given as human symbols even where the study used another organism, and not in the table's order.

Column: Data_Sheet_2.xlsx-Table_S8-Unnamed_11
Caption: (Ishigaki et al., 2020). The details of the two GWAS data are provided in **Supplementary Table 1**  Click here for additional data file
Genes (2009): A1BG, ABCA1, ABCC5, ABHD12, ABHD2, ABHD8, ABI1, ABI3, ACAA1, ACER3, ACO2, ACOT11, ACOT13, ACP2, ACP3, ACP5, ACRBP, ACSF2, ACSL1, ACTB, ACTR2, ACTR3, ADA2, ADAM17, ADAM28, ADAM9, ADAMDEC1, ADAMTSL4, ADAP2, ADCK2, ADCY7, ADGRE2, ADIPOR1, ADISSP, ADK, ADORA3, ADPGK, ADPRH, ADPRS, AFMID, AFTPH, AGAP3, AGO4, AGPAT3, AGPAT5, AGPS, AHCY, AHCYL1, AHR, AIF1, AIFM3, AIMP2, AKIP1, AKIRIN2, AKR1A1, AKR1B1, ALAS1, ALCAM, ALDH2, ALDH3B1, ALKBH7, ALOX15B, ALOX5, ALPK1, AMD1, AMDHD2, AMFR, AMPD2, AMPD3, ANAPC15, ANKH, ANKRD22, ANPEP, ANTKMT, ANXA5, AOAH, AP1B1, AP2S1, AP3B1, AP3D1, AP3S1, APAF1, APBB1IP, APBB3, APEH, APEX1, APH1A, APH1B, APIP, APLP2, APOBR, APOC1, APOC2, APOE, APOL4, APOL6, APPL1, ARAP1, ARF3, ARHGAP17, ARHGAP18, ARHGAP21, ARHGAP22, ARHGAP24, ARHGAP27, ARHGEF10L, ARHGEF2, ARID1A, ARID3A, ARL11, ARL5A, ARL8A, ARL8B, ARPC1B, ARPC2, ARPC3, ARPC4, ARPC5, ARPIN, ARRB1, ARRB2, ARRDC1, ARRDC2, ARRDC4, ARSA, ARSB, ASAH1, ASCL2, ASGR1, ASPSCR1, ASRGL1, ATF3, ATF5, ATF6, ATG16L2, ATG3, ATG4C, ATG7, ATOSB, ATOX1, ATP13A3, ATP1B1, ATP1B3, ATP2A2, ATP2B1, ATP2C1, ATP5F1E, ATP5MC2, ATP5MC3, ATP5MF, ATP5MJ, ATP6V0A1, ATP6V0B, ATP6V0D1, ATP6V0D2, ATP6V0E1, ATP6V1A, ATP6V1B2, ATP6V1C1, ATP6V1D, ATP6V1F, ATP8B4, ATPAF2, ATXN1, AUP1, AURKA, AVPI1, AXL, AZI2, AZIN1, AZU1, B3GNT5, B3GNT8, B4GALT1, B4GALT7, BACH1, BASP1, BATF3, BCAT1, BCKDK, BCL2A1, BCL2L13, BCL6, BEST1, BHLHE41, BICD2, BID, BLNK, BLOC1S1, BLOC1S2, BLOC1S6, BLTP3A, BLTP3B, BLVRA, BLVRB, BMF, BMP2K, BNIP2, BNIP3L, BRI3, BRI3BP, BROX, BST1, BTF3L4, BTN2A2, C19orf38, C1D, C1QA, C1QB, C1QC, C1orf122, C1orf162, C1orf54, C2, C22orf39, C2CD2L, C3, C3AR1, C3orf38, C4orf33, C5AR1, C5AR2, C5orf15, C6orf62, C9orf72, CAB39, CACNA2D3, CACNA2D4, CACUL1, CALHM6, CALM2, CALR, CAMK1, CAMK1D, CAMK2D, CAMTA1, CANX, CAP1, CAPG, CAPRIN1, CAPZA1, CAPZA2, CARD16, CARD19, CARD9, CASP1, CASS4, CAT, CATSPER1, CBL, CBR1, CCDC112, CCDC170, CCDC28A, CCDC43, CCDC6, CCDC81, CCDC88A, CCL18, CCL2, CCL3, CCL3L3, CCNG2, CCR1, CCR2, CCR5, CCRL2, CCSAP, CD14, CD163, CD180, CD1B, CD1C, CD1D, CD1E, CD209, CD276, CD300A, CD300C, CD300E, CD300LB, CD300LF, CD302, CD33, CD36, CD4, CD40, CD44, CD53, CD58, CD63, CD68, CD72, CD74, CD80, CD81, CD83, CD84, CD86, CD9, CDC42, CDCP1, CDKN1A, CDV3, CEACAM4, CEBPA, CEBPB, CEBPD, CEBPG, CENPP, CENPU, CENPW, CEP15, CEP170, CEP350, CEP63, CEPT1, CERS6, CFD, CHAF1A, CHCHD10, CHCHD3, CHCHD5, CHCHD6, CHCHD7, CHD1, CHD1L, CHIT1, CHLSN, CHML, CHMP1B, CHMP4B, CHN2, CHP1, CHPT1, CHST11, CHST13, CIAO2A, CIITA, CIMAP1B, CIROZ, CISD2, CISD3, CKAP2, CKLF, CKM, CKS2, CLCN7, CLEC10A, CLEC11A, CLEC12A, CLEC2B, CLEC4A, CLEC4E, CLEC4F, CLEC5A, CLEC6A, CLEC7A, CLEC9A, CLN6, CLN8, CLNS1A, CLTA, CLTC, CMKLR1, CMPK2, CMTM3, CMTM6, CMTM7, CNDP2, CNIH1, CNOT1, CNPY3, COA6, COL8A2, COLGALT1, COMMD3, COMMD5, COMMD8, COMMD9, COMT, COP1, COPA, COQ2, CORO1B, CORO1C, CORO7, COTL1, COX5A, COX6B1, COX8A, COXFA4L3, CPED1, CPM, CPNE9, CPOX, CPPED1, CPQ, CPVL, CREB5, CREBL2, CREG1, CREM, CRTAP, CRYBB1, CRYL1, CS, CSDE1, CSF1R, CSF2RB, CSF3R, CSGALNACT2, CSK, CST3, CST6, CSTA, CSTB, CTBS, CTDNEP1, CTNNA1, CTNNBIP1, CTNND1, CTNS, CTSA, CTSB, CTSC, CTSD, CTSH, CTSL, CTSS, CTSZ, CTTNBP2, CTTNBP2NL, CUL1, CUL9, CUX1, CX3CR1, CXCL10, CXCL11, CXCL16, CXCL3, CXCL8, CXCL9, CYB561A3, CYB561D2, CYB5R4, CYBA, CYBRD1, CYC1, CYCS, CYFIP1, CYP27A1, CYP2S1, CYRIA, CYRIB, CYSLTR2, CYTH4, DAB2, DAGLB, DAPK1, DAPP1, DAZAP2, DBI, DBNL, DCAF12, DCAF7, DCLRE1B, DCP2, DCUN1D1, DDAH2, DEGS1, DENND10, DENND1A, DENND3, DENND6B, DEPDC7, DEPTOR, DERA, DESI1, DHRS4, DHRS4L2, DHRS9, DICER1, DIPK2A, DISC1, DLEU7, DLGAP3, DMXL2, DNAAF9, DNAJB12, DNAJC13, DNAJC15, DNAJC4, DNAJC5, DNAJC5B, DNASE2, DNASE2B, DNM1L, DNMT1, DNPH1, DNTTIP1, DOCK10, DOCK2, DOCK4, DOCK5, DOCK8, DOK1, DOK2, DOK3, DOP1B, DPEP2, DPH3, DPP7, DPYD, DPYSL2, DRAM1, DRAM2, DSC2, DSE, DTNBP1, DTX3L, DUSP1, DUSP10, DUSP22, DUSP23, DUSP3, DYNC1LI1, EAF2, EBI3, ECHDC1, ECHS1, EDEM1, EDEM2, EEIG2, EFHD2, EFR3A, EFTUD2, EGR2, EHBP1L1, EIF3A, EIF4A3, EIF4E2, EIF4EBP1, EIF4EBP2, ELAVL4, ELL2, ELOVL1, EMILIN2, ENO1, ENTPD1, ENTPD6, EPB41L2, EPB41L3, EPHB2, EPN1, EPSTI1, ERBIN, ERCC1, EREG, ERMAP, ERO1A, ERP44, ESRRA, ETF1, ETHE1, ETS2, ETV3, ETV5, ETV6, EVI2A, EVI2B, EVI5, EXOSC4, EXOSC5, F13A1, FAABTP, FABP3, FABP5, FADS1, FAH, FAM110A, FAM120A, FAM133B, FAM135A, FAM13A, FAM168A, FAM174C, FAM20C, FAM53C, FAM91A1, FAR1, FARSA, FBP1, FBXL15, FBXL5, FBXO6, FCER1A, FCER1G, FCGBP, FCGR1A, FCGR2A, FCGR2B, FCGR3A, FCGRT, FCHO2, FCHSD2, FCN1, FECH, FERMT3, FES, FEZ2, FFAR3, FFAR4, FGD2, FGD4, FGL2, FGR, FHAD1, FHL3, FIBP, FIG4, FKBP15, FKBP5, FLII, FLT3, FLVCR2, FMN1, FMNL1, FMNL2, FMNL3, FNIP1, FNIP2, FOLR2, FOS, FOSL2, FOXN2, FOXN3, FOXRED2, FPR1, FPR3, FRAT2, FRMD4B, FTCDNL1, FTH1, FTL, FUCA1, FUCA2, FUOM, FYB1, FZD1, FZD2, G6PC3, GAA, GAB2, GABARAP, GAL3ST4, GALC, GALK1, GAPDH, GAPT, GAS2L3, GAS7, GASK1B, GATB, GATM, GBA1, GBGT1, GBP1, GBP2, GCA, GCLC, GCNT1, GDAP2, GDE1, GDI2, GET3, GFER, GFRA2, GGA2, GGCT, GHRL, GIT2, GLB1, GLDN, GLIPR1, GLMP, GLRX, GLRX2, GLUD1, GLUL, GM2A, GMFB, GMIP, GMPR2, GNA12, GNA13, GNA15, GNAI2, GNAI3, GNAQ, GNB1, GNB4, GNG5, GNGT2, GNPDA1, GNPTAB, GNPTG, GNS, GOLIM4, GPAT3, GPBAR1, GPCPD1, GPN3, GPNMB, GPR132, GPR137B, GPR141, GPR155, GPR160, GPR162, GPR183, GPR35, GPR65, GPR84, GPRIN3, GPSM3, GPX1, GPX4, GRB2, GRIN2D, GRINA, GRK2, GRK3, GRN, GRSF1, GSAP, GSTO1, GSTP1, GSTZ1, GUSB, GZF1, H2AJ, H3-3A, HAAO, HACD4, HADHA, HADHB, HAMP, HAPSTR1, HAUS4, HAUS8, HAVCR2, HBEGF, HCAR2, HCAR3, HCK, HCLS1, HCST, HDAC9, HDHD5, HDIP1, HDLBP, HEATR3, HEBP1, HECA, HERPUD1, HEXA, HEXB, HGF, HHEX, HIBADH, HIF1A, HIGD2A, HINT3, HIPK3, HIVEP3, HK1, HK2, HK3, HLA-DMA, HLA-DMB, HLA-DOA, HLA-DPA1, HLA-DPB1, HLA-DQA1, HLA-DQA2, HLA-DQB1, HLA-DQB2, HLA-DRA, HLA-DRB1, HLA-DRB5, HLX, HM13, HMBS, HMGA1, HMGN2, HMOX1, HNMT, HOMER3, HOOK3, HPGDS, HPS1, HPS3, HPS5, HPSE, HRH2, HS1BP3, HSBP1, HSD17B11, HSD17B14, HSD17B4, HSD3B7, HSDL2, HSPA1A, HSPA1B, HSPA4, HSPA6, HSPBAP1, HSPH1, HTATIP2, HTR7, HTRA4, HVCN1, IAH1, ICAM1, ICOSLG, IDH1, IDH2, IER3, IER5, IFFO1, IFI27L2, IFI30, IFI35, IFI44, IFI6, IFIH1, IFIT2, IFITM10, IFNAR1, IFNAR2, IFNGR1, IFNGR2, IGFLR1, IGSF21, IGSF6, IKBIP, IL10, IL10RA, IL10RB, IL15, IL17RA, IL18, IL18BP, IL1B, IL1R2, IL1RN, IL27, IL4I1, IL6R, IMMT, IMPA2, IMPACT, IMPDH1, INAFM2, INIP, INPPL1, INSIG1, IPMK, IPO5, IPO7, IQGAP1, IQGAP2, IRAK3, IREB2, IRF2BP2, IRF5, IRF8, IRS2, ITGA4, ITGAM, ITGAX, ITGB2, ITM2B, ITPK1, ITPR1, ITPR2, ITPRIPL2, ITSN2, JAK2, JAML, JARID2, JDP2, JPT1, KBTBD8, KCNAB2, KCNC3, KCNE3, KCNJ5, KCNK13, KCNK6, KCNMA1, KCNMB1, KCNQ1, KCTD12, KCTD20, KDELR2, KDM2B, KDM6B, KDM7A, KGD4, KHSRP, KIAA0513, KIAA0930, KLF10, KLF3, KLF4, KLHDC3, KLHL18, KLHL6, KMO, KMT2C, KMT5A, KPNA2, KPNA4, KPNB1, KYNU, LACC1, LACTB, LACTB2, LAIR1, LAMP1, LAMTOR1, LAMTOR2, LAMTOR3, LAMTOR4, LAP3, LAPTM5, LARP1, LARP4B, LASP1, LAT2, LCP1, LCP2, LGALS1, LGALS2, LGALS3, LGALS3BP, LGALS8, LGALS9, LGMN, LHFPL2, LHPP, LILRA1, LILRA2, LILRA5, LILRA6, LILRB1, LILRB2, LILRB3, LILRB4, LILRB5, LIMK1, LIMS1, LIPA, LITAF, LMO2, LOXL3, LPAR6, LPCAT2, LPL, LPXN, LRCH4, LRMDA, LRP1, LRPAP1, LRRC25, LRRC58, LRRC59, LRRC8C, LRRC8D, LRRK1, LRRK2, LSM10, LSM4, LSP1, LST1, LTA4H, LTAP1, LTBR, LTC4S, LY86, LY96, LYL1, LYN, LYPLAL1, LYSET, LYSMD2, LYZ, M1AP, M6PR, MACROH2A1, MACROH2A2, MAF, MAFB, MAFG, MAN2A1, MAN2B1, MANBA, MAP2K1, MAP3K1, MAP3K2, MAP3K3, MAP3K5, MAP3K8, MAP7D1, MAPKAP1, MAPKAPK3, MAPRE1, MARCKS, MARVELD1, MASTL, MAT2A, MBOAT7, MCL1, MCM5, MCOLN1, MCRIP2, MCTP1, MCUR1, ME2, MED13L, MED8, MEF2A, MEF2C, MEFV, MEIKIN, MEPCE, MERTK, METRNL, METTL22, MFAP5, MFSD1, MFSD12, MFSD2A, MGAT1, MGAT4A, MGME1, MICAL1, MIF4GD, MIIP, MILR1, MIOS, MIS18BP1, MITF, MKKS, MKNK1, MKRN1, MLEC, MMP14, MMP19, MMP24OS, MMP9, MNDA, MNMIP1, MOB1A, MOB1B, MORC3, MPC1, MPDU1, MPEG1, MPV17L2, MR1, MRAS, MRC1, MRC2, MRM2, MROH6, MRPL12, MRPL15, MRPL23, MRPS15, MRPS28, MRTFA, MS4A14, MS4A4A, MS4A6A, MS4A7, MSR1, MSRA, MSRB1, MSRB2, MT1H, MT1HL1, MTCH2, MTDH, MTFR1L, MTHFD2, MTHFR, MTIF2, MTMR10, MTMR14, MTPN, MVB12B, MX2, MXD1, MYCL, MYD88, MYDGF, MYO1F, MYO5A, MYO9B, MYOF, NAA20, NAAA, NAB2, NABP1, NADK, NAGA, NAGK, NAGPA, NAIP, NAMPT, NANS, NAP1L1, NAPRT, NARS1, NAV1, NBPF14, NCEH1, NCF1, NCF2, NCF4, NCKAP1L, NCKAP5L, NCOA4, NCOR2, NDFIP1, NDUFA2, NDUFB2, NDUFB5, NDUFS2, NDUFS6, NDUFS7, NDUFV3, NEK6, NENF, NETO2, NEU1, NFAM1, NFE2L2, NFIL3, NFKB1, NFKBID, NFKBIE, NFKBIZ, NIBAN1, NICOL1, NIN, NINJ1, NINJ2, NIPA2, NIPSNAP2, NIPSNAP3A, NLN, NLRC4, NLRP3, NME8, NMI, NOAZFP, NOD2, NOP10, NOPCHAP1, NOTCH2, NPC2, NPL, NPM3, NQO2, NR1H3, NR4A1, NR4A2, NR4A3, NRBF2, NRIP1, NRIP3, NRROS, NSF, NSL1, NSMAF, NT5C, NT5C2, NUBP1, NUDT1, NUDT16, NUDT3, NUFIP2, NUMB, NUP214, NUP62, NUP93, NUS1, OAS1, OAZ1, OAZ2, OGFR, OGFRL1, OLA1, OLFML2B, OLFML3, OLR1, OPA1, OPN3, OPRL1, ORAI3, OS9, OSBPL11, OSBPL1A, OSBPL8, OSCAR, OSGEP, OSM, OSTC, OSTM1, OTOA, OTUD1, OTULINL, OXA1L, OXER1, P2RX4, P2RX7, P2RY12, P2RY13, P2RY6, P4HA1, PABPC1, PABPC4, PABPN1, PACC1, PACSIN2, PADI2, PAG1, PAK1, PAK2, PALD1, PALLD, PANK2, PANK3, PAOX, PAPSS1, PAPSS2, PAQR8, PARL, PARP14, PARVB, PARVG, PBX3, PCBD1, PCBP1, PCGF5, PCK2, PCTP, PDCD1LG2, PDE1B, PDE4DIP, PDE6G, PDK4, PDPK1, PDXK, PEA15, PEPD, PFDN5, PFKFB2, PFKFB3, PFKFB4, PFKL, PGD, PGGT1B, PGLS, PGP, PHACTR1, PHAF1, PHB2, PHPT1, PI4K2A, PIAS1, PICALM, PID1, PIGBOS1, PIGP, PIK3AP1, PIK3CB, PIK3R5, PIK3R6, PILRA, PIP4P2, PITPNA, PKD2L1, PKIB, PKM, PLA2G15, PLA2G4A, PLA2G7, PLAGL1, PLAU, PLAUR, PLB1, PLBD1, PLBD2, PLCB2, PLD3, PLD4, PLEK, PLEK2, PLEKHA2, PLEKHB2, PLEKHO1, PLEKHO2, PLGRKT, PLIN2, PLIN3, PLOD1, PLSCR1, PLTP, PLXDC2, PLXNA1, PLXNB2, PLXNC1, PMAIP1, PMFBP1, PMVK, PNPLA6, PNPLA8, PNPO, POLD4, POLR2E, POMP, POU2F2, PPA2, PPARGC1B, PPCS, PPFIA1, PPFIBP2, PPIF, PPIL3, PPIP5K2, PPM1M, PPP1CB, PPP1R15B, PPP1R21, PPP1R9B, PPP2R3C, PPT1, PPTC7, PRAM1, PRDX1, PRDX3, PRELID1, PREX1, PRKACA, PRKAG2, PRKAR2B, PRKCB, PRKCD, PRMT9, PRNP, PRR11, PRR13, PRSS36, PRXL2C, PSAP, PSEN1, PSME3IP1, PSMF1, PSMG2, PSTPIP2, PTAFR, PTBP3, PTCH2, PTDSS1, PTEN, PTGES2, PTGS1, PTGS2, PTP4A1, PTP4A2, PTPMT1, PTPN18, PTPN2, PTPN9, PTPRE, PTPRJ, PTPRO, PTRHD1, PTTG1IP, PXDC1, PYCARD, PYGL, QDPR, QKI, QNG1, QPCT, QSER1, RAB10, RAB1A, RAB20, RAB31, RAB32, RAB34, RAB39A, RAB3A, RAB42, RAB4B, RAB5A, RAB5C, RAB5IF, RAB7A, RAB7B, RAB8A, RABGGTB, RABIF, RAC1, RAD51AP1, RAE1, RANBP2, RAP1A, RAP2A, RAP2B, RASA4, RASGEF1B, RASGRP4, RASSF2, RASSF3, RASSF4, RB1, RBM47, RBPJ, RBX1, RCBTB2, RCC2, RCOR1, REEP3, REEP4, REL, RELT, RER1, RETN, RFC2, RFX5, RGL1, RGS1, RGS10, RGS12, RGS18, RGS19, RGS2, RHBDF2, RHEB, RHOA, RHOB, RHOG, RHOQ, RHOT1, RIC1, RILP, RILPL2, RIN2, RIN3, RIPK2, RIT1, RMDN1, RNASE2, RNASE6, RNASEH2B, RNASET2, RNF114, RNF13, RNF130, RNF135, RNF141, RNF144B, RNF149, RNF166, RNF175, RNF181, RNF19B, RNF41, RNFT1, RNH1, RNPEP, RNPEPL1, ROGDI, RPL26L1, RPN1, RPS24, RPS6KA1, RPS6KA4, RRAGC, RRAGD, RREB1, RRM2B, RTCA, RTCB, RTN1, RTN3, RTN4, RUBCNL, RUFY1, RUMY1, RUNX1, RXRA, RYR1, S100A11, S100Z, SAC3D1, SAMHD1, SAMSN1, SAP30, SAT2, SCAMP2, SCARB2, SCD, SCIMP, SCIN, SCLT1, SCNM1, SCPEP1, SCYL2, SDC3, SDCBP, SDCCAG8, SDF2L1, SDHB, SDHD, SDS, SDSL, SEC11A, SEC23B, SECTM1, SEL1L, SELENOO, SERF2, SERP1, SERPINB1, SERPINB6, SERPINB8, SERPINB9, SERPINF1, SERTAD2, SESN3, SETDB2, SFMBT2, SFT2D1, SFT2D2, SFXN4, SGK1, SGK3, SGPL1, SGPP1, SGTB, SH2B3, SH3BGRL3, SH3BP1, SH3BP2, SH3TC1, SHKBP1, SHMT2, SHTN1, SIGLEC1, SIGLEC10, SIGLEC11, SIGLEC12, SIGLEC14, SIGLEC5, SIGLEC7, SIGLEC9, SIL1, SIRPA, SIRPB1, SIRPB2, SKAP2, SKIL, SLAMF8, SLAMF9, SLC11A1, SLC11A2, SLC12A9, SLC15A3, SLC16A3, SLC17A5, SLC19A1, SLC1A3, SLC1A4, SLC1A5, SLC20A1, SLC23A2, SLC25A11, SLC25A19, SLC25A24, SLC25A3, SLC25A39, SLC25A40, SLC27A1, SLC29A3, SLC2A8, SLC2A9, SLC30A1, SLC31A1, SLC31A2, SLC35F6, SLC36A1, SLC36A4, SLC37A2, SLC38A6, SLC39A1, SLC39A11, SLC40A1, SLC43A2, SLC43A3, SLC44A1, SLC46A1, SLC46A3, SLC49A4, SLC4A7, SLC5A3, SLC66A3, SLC67A1, SLC68A1, SLC6A6, SLC71A2, SLC7A7, SLC8A1, SLC8B1, SLC9A9, SLCO2B1, SLFN11, SLIRP, SLURP1, SMAP2, SMCO4, SMIM15, SMIM20, SMIM29, SMIM30, SMPDL3A, SMUG1, SNAP23, SNAP29, SNAPIN, SNCA, SND1, SNF8, SNN, SNRNP25, SNX1, SNX10, SNX13, SNX17, SNX18, SNX2, SNX20, SNX24, SNX27, SNX29, SNX3, SNX30, SNX5, SNX6, SNX8, SOAT1, SOCS6, SOD2, SORD, SORL1, SORT1, SP1, SPAG9, SPATA20, SPCS3, SPECC1, SPG21, SPI1, SPIDR, SPINT1, SPINT2, SPNS1, SPOPL, SPPL2A, SPPL3, SPRED1, SPTSSA, SQOR, SRA1, SRC, SRD5A3, SRGAP1, SRGAP2, SRGAP2B, SRGAP2C, SRGAP3, SRGN, SRSF6, SSR1, SSR3, ST14, ST18, ST3GAL5, ST3GAL6, ST8SIA4, STAB1, STAC3, STARD7, STAT1, STAT2, STAT5A, STK24, STK32C, STK38L, STMN1, STMP1, STRADB, STX10, STX11, STX12, STX4, STX6, STX7, STXBP2, STYXL1, SUCNR1, SULT1A1, SUMF1, SUMO3, SUPT4H1, SURF1, SUSD6, SVBP, SWAP70, SYK, SYNGR2, SYT17, TAB2, TAF10, TALDO1, TANC2, TANGO2, TAOK3, TATDN3, TAX1BP1, TAX1BP3, TBC1D1, TBC1D12, TBC1D2, TBC1D22A, TBC1D2B, TBC1D9, TBXAS1, TCHH, TCIRG1, TCOF1, TENT2, TENT5A, TEP1, TET2, TFEB, TFEC, TFPT, TFRC, TGFBI, TGFBR1, TGIF1, TGOLN2, THBD, THEMIS2, THG1L, THOC6, TIAM1, TIFAB, TIGAR, TIMM10, TIMM13, TIMM17A, TIMM8B, TIMP2, TIPE2, TK2, TKT, TLE3, TLN1, TLR1, TLR10, TLR2, TLR4, TLR5, TLR6, TM2D2, TM4SF19, TM6SF1, TM9SF2, TMBIM4, TMED10, TMED3, TMED5, TMED7, TMEM106A, TMEM107, TMEM121B, TMEM123, TMEM126A, TMEM127, TMEM134, TMEM144, TMEM147, TMEM14C, TMEM150A, TMEM150B, TMEM167A, TMEM167B, TMEM170B, TMEM176A, TMEM176B, TMEM192, TMEM218, TMEM219, TMEM268, TMEM33, TMEM51, TMEM52B, TMEM60, TMEM69, TMEM70, TMEM86A, TMEM9B, TMIGD3, TMSB10, TMT1A, TMX1, TNFAIP2, TNFRSF11A, TNFRSF14, TNFRSF1A, TNFRSF1B, TNFSF12, TNFSF13B, TNFSF15, TNKS2, TNNI2, TNS3, TOM1, TOR2A, TOR3A, TPCN1, TPD52L2, TPI1, TPK1, TPMT, TPP1, TPT1, TREM1, TREM2, TREML1, TRIB1, TRIM14, TRIM27, TRIM36, TRIM38, TRIM69, TRMT1, TRPM2, TRPS1, TSC22D2, TSEN34, TSPAN33, TSPAN4, TSPO, TTC7A, TTYH2, TTYH3, TUBA1A, TUBA1B, TUBA1C, TUT7, TWF2, TXN2, TXNDC12, TXNDC16, TXNDC17, TXNRD1, TYMP, TYROBP, UAP1L1, UBA3, UBA52, UBAC1, UBAC2, UBAP2L, UBASH3B, UBE2D1, UBE2E1, UBE2E2, UBE2F, UBE2K, UBE2L6, UBE2R2, UBE2W, UBL3, UBXN11, UBXN2B, UBXN6, UCHL3, UCP2, UNC119, UNC93B1, UQCC2, UQCC5, UQCR10, UQCRC1, UQCRC2, UQCRFS1, USF2, USP3, UTP18, UTP6, UVRAG, VAC14, VAMP3, VAMP8, VASH1, VASP, VAV1, VCPIP1, VDAC1, VEGFA, VEGFB, VMO1, VMP1, VNN1, VOPP1, VPS13C, VPS29, VPS35, VPS37C, VPS41, VRK2, VSIG10L, VSIR, VTI1B, WARS1, WASF2, WASHC4, WDFY2, WDFY4, WDR41, WDR45B, WDR81, WIPI2, WNK1, WSB1, WSB2, XRCC4, XRN2, XXYLT1, YBX1, YBX3, YIF1A, YIF1B, YKT6, YTHDF3, YWHAG, YWHAH, ZBTB7B, ZDHHC12, ZDHHC19, ZDHHC7, ZEB2, ZFAND5, ZFHX3, ZFP36L1, ZFYVE16, ZFYVE26, ZG16B, ZGLP1, ZMAT5, ZMIZ1, ZMYM6, ZMYND15, ZNF106, ZNF124, ZNF217, ZNF267, ZNF331, ZNF385A, ZNF467, ZNF503, ZNF516, ZNF524, ZNF581, ZNF618, ZNF641, ZNF672, ZNF703, ZNF706, ZNF710, ZNF804A, ZNF846, ZNG1A, ZNRF2, ZSWIM6, ZSWIM7, ZYX
